Paper: PMC8514013 (part 2 of 2)
Gene lists read by software from the paper's tables and supplementary files (Rummagene). Names were converted to human gene symbols, whatever the organism studied; row order is not kept.

Column: bloodcandisc-2-450-s007.xlsx-B_mRNA-Unnamed_2
Caption: we identified 681 upregulated and 91 downregulated genes in malignant cells (M01–30; Fig. 3H; **Supplementary Table S6**)  Supplementary Table 6
Genes (126): UBE2L6 TAGAP STAT1 VIM MT-ND3 HMGB1 SRSF7 CSRNP1 IFI44L SAT1 UBE2J1 PHF20 IER2 TMEM123 PIM3 TCL1A ISG20 MT-ND1 MT-ND5 IFITM1 YBX3 MYADM ADAR TSC22D3 YPEL5 EIF1AY TYMP GBP4 HMGB2 FOSB H2AX ISG15 CFAP20 PPP1R15A JUND IRF7 IQGAP1 IFI6 BIRC3 NFKBIA H1-10 PIK3IP1 HLA-DRB5 ARL4A IGLL5 IDS COTL1 TNFRSF13B PSMB10 LY6E PRDX1 TAF1D KLF6 SERTAD1 CXCR4 RHOB ZFP36 CD69 FCRLA IFITM2 MT-ATP8 MX1 FOS PDE4B NIBAN3 HLA-C PSME2 CCR7 H3-3B ACTB TXNIP STK17B DUSP1 CD55 IL4R ID3 SLC2A3 ZFP36L2 RBM39 MZB1 PLD4 UBC JUNB PSMB9 ITM2C JMJD1C HLA-B CD44 JUN TRIM22 PIM1 KLF3 CRIP1 H1-2 MAT2B H1-4 TUBA1B MT-CO2 HLA-A GUCD1 LYN EPSTI1 H1-3 CITED2 CD79B HLA-DRB1 HERPUD1 RCSD1 MT-ND6 IRF1 HLA-DQA2 CA5B EIF1B ARPC5L HLA-DQB1 XAF1 UCP2 MYC BTG1 CDKN1A HLA-DQA1 SOCS1 GADD45B TUBA1A FCER2 UTY

Column: bloodcandisc-2-450-s007.xlsx-B_ADT-Unnamed_2
Caption: we identified 681 upregulated and 91 downregulated genes in malignant cells (M01–30; Fig. 3H; **Supplementary Table S6**)  Supplementary Table 6
Genes (15): NT5E CD44 SELL CD38 CD274 CD19 CD22 CD99 ITGB1 CR2 ENTPD1 CD4 PECAM1 CD82 CD69

Column: bloodcandisc-2-450-s007.xlsx-NK_mRNA-Unnamed_2
Caption: we identified 681 upregulated and 91 downregulated genes in malignant cells (M01–30; Fig. 3H; **Supplementary Table S6**)  Supplementary Table 6
Genes (116): CD3D GSN MYADM KLRC1 ACTG1 DYNLL1 HLA-C AKR1C3 NXT1 CD160 CD69 SERTAD1 TMIGD2 CD8A LILRB1 GZMH MYOM2 MT-ND3 KIR3DL1 MT-ATP8 CXCR4 CD74 KLRC3 SPON2 H1-4 CCL4 DUSP1 CEMIP2 HLA-DQA1 C1orf162 PTMS PCBP1 TNFAIP3 CNN2 XCL2 CLIC3 UCP2 ZFP36L2 HLA-DPA1 CCL4L2 PIK3R1 XBP1 PPP1R15A HMGB2 H3-3B MT-ND5 LGALS3 HLA-DRB1 KIR2DL3 MAPRE2 PMAIP1 LGALS1 IL32 JUND DUSP2 ACTB ID2 KIR2DL1 SH2D2A KLF6 HLA-DPB1 FOS H1-2 MT-ND4L SYNGR1 AREG S100A11 HLA-DRA FYN MT-ND6 CITED2 LAG3 TSC22D3 ANXA6 HLA-DRB5 TRAF3IP3 H1-3 APOBEC3G KLF2 FCER1G NFKBIZ NFKBIA PTPN6 GADD45B PLEK KLRC2 MT-ND1 JUN GNLY OSTF1 GIMAP4 PRMT2 FHL3 HLA-DQB1 DENND2D ISG20 DNAJB1 HLA-DQA2 DYNLT1 IER2 CXXC5 GTF3C1 HLA-A MT-CYB JAK1 YPEL5 CD3E NUCB2 SYTL3 ZFP36 IFNG JUNB DDIT3 S100A6 KLRB1 IFI6

Column: bloodcandisc-2-450-s007.xlsx-CD8T_mRNA-Unnamed_2
Caption: we identified 681 upregulated and 91 downregulated genes in malignant cells (M01–30; Fig. 3H; **Supplementary Table S6**)  Supplementary Table 6
Genes (135): AHNAK LAIR2 DYNLT1 CX3CR1 PIK3R1 ACTG1 LMNA ITGA4 CLIC3 NXT1 PSMB10 STK17A ACTB KLF2 SERTAD1 RGCC TNFAIP3 ANXA2 KLF6 ADGRG1 TIGIT ANXA1 GZMH JUND PRMT2 SYTL3 CCNH H1-10 CITED2 PLEK IL10RA MT-ND3 SH2D2A CD69 NR4A2 TUBA1A PPP1R18 NHERF1 EIF1 LGALS1 BTG2 CST7 GADD45B SLFN5 ARL4A NCOR2 PSMB9 FLNA ARL6IP5 IL7R MT-ATP8 TENT5C SBDS PTPN6 GIMAP7 MT-ND5 CCL4L2 H1-3 H2AX GZMK CAP1 BHLHE40 SRGN PCBP1 ARID5A OASL LIMD2 S100A11 TAGAP CXCR4 ZEB2 ITM2A HLA-DRB5 CSRNP1 CFAP20 NFKBIA STK17B TXNIP BTG1 DNAJB1 CXCR3 MT-CYB FTH1 FOS MT-ND6 GZMB IER2 JUNB JUN CNN2 YPEL5 CD27 H3-3B HLA-DQA1 ZBTB38 KLRD1 SLC2A3 PRSS23 FYN TSC22D3 GZMA MYADM PRF1 HLA-DRB1 HLA-DRA CALM2 H1-2 HSPA5 HLA-C PTP4A1 AKNA KLRB1 GNLY RAP1B MCL1 GIMAP4 HLA-DQA2 NCR3 CD2 TYROBP CCL4 MT2A UCP2 PMAIP1 PPP1R15A HMGB2 DUSP1 LEPROTL1 JPT1 IL32 FGFBP2 ZFP36 HLA-DPB1 H1-4 ITGB1

Column: bloodcandisc-2-450-s008.xlsx-S7-Unnamed_0
Caption: somatic mutations related to ATL and/or clonal hematopoiesis of indeterminate potential (refs. 5, 11; **Supplementary Table S7**)  Supplementary Table 7
Genes (44): GNAS TET2 NOXA1 S1PR1 IRF4 STAT3 HNRNPA2B1 ATXN1 CCR4 PRKCB CD28 CSNK1A1 ZFP36L2 IRF2BP2 ZEB1 FYN ZNF638 RELA TP53 GPR183 NOTCH1 YTHDF2 CBLB CCR7 VAV1 SF3B1 PTPRC KDM6A PLCG1 HLA-B KMO EP300 CARD11 SETD2 JAK3 DNMT3A PIK3CD FAS TBL1XR1 GATA3 CD58 POT1 PDE7B RHOA

Column: bloodcandisc-2-450-s003.xlsx-S2-Unnamed_1
Caption: (31%) because of insufficient separation of known positive and negative lineages and/or poor sensitivity (**Supplementary Table S2**)  Supplementary Table 2
Genes (104): TNFRSF8 CD2 GYPA HLA-DRB5 CD19 ICOS ENTPD1 CD1C CR2 CD8A IL3RA CXCR4 TNFSF11 FUT4 CD244 CD52 PTPRC CD28 TNFRSF4 CD69 CXCR3 CD58 NCR3 TNFRSF14 CD14 MS4A1 MME HLA-DRA ITGB7 CD4 FCGR3B CD36 FCER2 HLA-C FCGR3A CD70 CCR7 IL7R TRA CTLA4 KLRK1 TNFRSF18 TRG HLA-B CX3CR1 LAMP1 ITGB1 CD3E CCR5 KLRG1 HLA-A CD86 PDCD1LG2 TIGIT CD82 CD24 ITGB2 TFRC NCAM1 ITGAM CD27 HAVCR2 CD274 LAG3 CD40LG SIGLEC1 CD33 CD80 IL2RA SDC1 B2M NCR1 ITGAE HLA-DRB1 IL4R CCR6 CD44 NT5E TRB SIGLEC7 CD79B TRD CCR4 SELL CD3D ITGAL CD5 CD7 CXCR5 CD47 PDCD1 VTCN1 ITGAX PDPN PECAM1 TNFRSF9 FAS CD3G CD22 CD40 FCGR1A CD38 ITGA6 CD99

Column: bloodcandisc-2-450-s003.xlsx-S2-Unnamed_2
Caption: (31%) because of insufficient separation of known positive and negative lineages and/or poor sensitivity (**Supplementary Table S2**)  Supplementary Table 2
Genes (14): TNFRSF4 CD80 CD70 TNFSF11 HAVCR2 CD274 CD58 CD33 TNFRSF14 CD40 PDCD1LG2 TNFRSF18 CD244 CD22

Column: bloodcandisc-2-450-s005.xlsx-CD4T_mRNA-Unnamed_1
Caption: suggestive of the regulatory T-cell (Treg)–like features (Fig. 3A and B; Supplementary Fig. S3A–S3D; **Supplementary Table S4**)  Supplementary Table 4
Genes (276): LRP10 HERPUD1 S100A11 VIM CADM1 PELI1 SUB1 DUSP4 FDX1 PRDM1 TNFAIP3 LRRC32 ITGB1 ICAM3 REEP5 EID1 TIGIT ALKBH7 S100A10 CAPG AIF1 FOS NICOL1 ANXA6 PPP2R5C PSMA7 B2M LEF1 KLRB1 GDE1 IL10RA ANXA5 PLAC8 CTSA MYH9 STAM ARPC3 CEP57 TRABD2A LRRFIP1 S100A6 ATXN1 JPT1 YWHAB JUNB CD52 TWF2 COX5A FCMR NDFIP1 RTKN2 ADTRP KIF5B MYO1F SEC11C NSMCE1 ADK PSMB3 TAGLN2 WNK1 PRDX1 MT2A LDLRAP1 SH3BGRL3 ACTB YWHAZ CD7 LSP1 SQSTM1 TPI1 TMEM50A LMO4 PSMB9 RABGAP1L SNED1 GBP5 GNB2 ITM2C SELPLG CD99 ANXA2 NT5E SATB1 DBI CORO1B ACTN4 SEC61B TENT5C TXN TAP1 CCR4 FBXW5 HLA-DPA1 ANXA1 TBCB HLA-DPB1 EZR SIT1 LCP1 HMGB1 PPP1CA PLP2 MLLT3 CST7 ARPC1B ADAM8 IL7R SHMT2 RGS10 VAMP8 SYNGR2 TGFBR2 NDUFA6 NOSIP NINJ2 BAX CARD16 ATP5MF ZNF365 LAG3 PFKL GZMA CCL5 DAAM1 TGFB1 ISG15 EMP3 CFL1 CAPN2 MBNL1 MYL6 PPP1R18 PRELID1 MSC PSMB8 CYBA SLC25A46 TCF7 NSG1 ARF1 PI16 COTL1 SELL GZMK NIBAN1 PDIA6 FOXP1 ATP1B1 RGS2 CCR7 NPDC1 FLNA NUCB2 EEF1B2 PTMS GAPDH UBC LBH OPTN HLA-DQB1 RAB37 FAS ITGB7 CBLB LGALS1 FOXP3 HLA-DQA2 TYMP ZYX ABLIM1 COPE IL6ST ALOX5AP HLA-A STING1 TSHZ2 ARPC2 ALDOA TTN ACTN1 CD63 TNFRSF1B CALM1 TMIGD2 PMAIP1 CCDC167 HLA-DQA1 CCR10 S100A4 ST13 YWHAQ RCSD1 CDC25B PPIB OAZ1 ARID5B DSTN C12orf75 IL32 CAST HSP90AA1 HLA-DMA ACTG1 ATP6V0B SLC75A1 CTLA4 GUK1 ISG20 DUSP2 CORO1A TUBA4A PFN1 EIF3E SAT1 TXK TNFRSF4 DYNLRB1 CRIP1 PDE4D MYO1G ATM CTSC CRIP2 WDR1 IFITM2 PAXX NHERF1 CD74 EEF1G EPHX2 CTSB GSTK1 TPM4 LMNA DOK2 NFKBIA ATP2B1 CCR6 AHNAK LIME1 GLIPR1 TMBIM6 EIF3A YBX1 ID2 EVI2B PTPRCAP RILPL2 ARHGDIA TTC39C GATA3 PSMD8 SRGN IL2RA SORL1 TMX4 ITGB2 GLIPR2 FTH1 DUSP1 SH3BP1 CLIC1 RHBDD2 PIK3IP1 NCF4 OXNAD1 LTB HLA-DRB1 TIMP1 PRMT2 CAPZB HCLS1 PCED1B HLA-DRB5 HLA-DRA CD58

Column: bloodcandisc-2-450-s005.xlsx-CD4_ADT-Unnamed_1
Caption: suggestive of the regulatory T-cell (Treg)–like features (Fig. 3A and B; Supplementary Fig. S3A–S3D; **Supplementary Table S4**)  Supplementary Table 4
Genes (16): PECAM1 CD27 CCR6 TFRC TIGIT FAS CD7 CD99 ITGB1 ENTPD1 IL7R SELL ITGA6 NT5E CCR4 CD58

Column: bloodcandisc-2-450-s005.xlsx-Myeloid_mRNA-Unnamed_1
Caption: suggestive of the regulatory T-cell (Treg)–like features (Fig. 3A and B; Supplementary Fig. S3A–S3D; **Supplementary Table S4**)  Supplementary Table 4
Genes (769): ITGA4 NFKBIA EIF3L GAS7 PABPC1 PCBP2 UPK3A ITGAM ETHE1 CLNS1A CNN2 EFHD2 CNIH4 TALDO1 CD300A SNRPA TUBA1B ARAP2 TES NEURL1 CD302 KCNK6 NUCLEOLIN MTARC1 SAT1 MT-ND1 RNF149 M6PR HIF1A TPM4 ATP5F1E NBDY CD79B LENG8 SPN GSTK1 DRAP1 H2AZ1 STAB1 ADA CEBPD PDLIM5 UTRN RNF13 SNX2 SCIMP HLA-E VPS35 LIMD2 NDUFS8 CCNL1 RNPEPL1 DUSP6 FOSB VMA22 RAC2 RNASE2 VMO1 RACK1 HLA-DQA1 HMOX1 FURIN MPC1 CYRIB UQCR11 FTL SLC2A3 ACSL1 PKIB CITED2 ATP6V0C CDK2AP1 HCST RASGRP2 RGS10 CDH23 GPR183 PPP1R15A CTSC UBXN11 CYFIP2 RNF144B HSP90AB1 KCTD12 FCGR3B CXCR4 RALB GPBAR1 RHOF P2RX1 ASAH1 DDIT4 POLR2L QSOX1 UBR4 ITGB7 PLBD1 HLA-DRB5 S100A6 TLE5 FCER1A CASP1 BTF3 HLA-DRA CYP4F22 TMEM256 HSPB1 NPC2 INPPL1 ATP5ME SPINT2 KLF2 SSR1 LITAF CTSL LTB4R S100A9 MYO1G TYMP MAP4K1 TBCB VSIG4 PFKL ATP5MC3 SAP18 GPAT3 MT-ND3 GNG2 TCF25 NRGN ITM2C MAPKAPK3 HLA-DQB1 RBP7 AP2A1 EIF3F CD52 STXBP2 CAPZA2 CAPZB ADGRE5 NICOL1 CTSS PRDX1 FOSL2 SAT2 USP15 PLEKHO1 FOLR3 MPEG1 CAST ARRB2 LSP1 RTRAF MGST2 FPR1 CSK SNX18 IFIT3 GADD45B BIN2 CTSH WSB1 LGALS2 PHTF2 TMEM14C TCTN3 SORL1 HLA-C PEA15 TPPP3 RGCC ELOVL5 PDLIM1 CHST2 MS4A7 SYTL1 MT1F KDM6B CORO1B ATP5PB TNFRSF1B MBOAT7 TNNT1 SIGLEC10 TUFM SMARCD3 SPNS3 CCR1 VDAC1 SAMHD1 POLD4 FBL SRI ARL5A IFITM1 CAPG HSBP1 ANPEP UBB C1QBP KLF3 DNASE2 FAM32A TUBA1A C12orf57 SULT1A1 COPS9 CLEC4A PECAM1 MAGED2 GRN ZNF467 LILRB2 CRISPLD2 CD300C IGFBP6 PILRA SLC25A37 IL1B APH1B CD86 PCGF5 NFE2 CLEC4E METTL9 CFD AREG POU2F2 MPC2 LAPTM4A ICAM3 CREG1 GPCPD1 ID1 FOS G0S2 VIM CD33 CXCL8 CCT3 PSME1 HLA-DOA PLEC EEF1B2 MEGF9 CSF3R PSMB9 ARHGAP45 TMC6 NUP214 RASSF5 CDKN1C DPEP2 NLRP3 LY6E FCN1 PFN1 SELPLG TXN S100A12 ICAM2 IL16 BCL2A1 ARPC5 HLA-DPB1 IER3 CD37 ADGRE1 TIMP2 PAK1 CARS2 ADAM8 GAS6 FCGRT TOM1 RAB8A GLIPR2 IMPDH2 AHNAK FKBP1A NDUFB11 SERBP1 TSC22D3 LILRA5 BATF3 TXNIP CLIC2 GLRX VCAN IRF2BP2 CMIP SOCS3 SLC31A2 GNAI2 SIGLEC1 SPI1 NAAA CLEC2B PSMB8 HSPA8 PON2 S100A8 ATP6V1F TNFAIP2 OTULINL NDUFB9 PPDPF CCT6A RNASET2 ATP5F1B SRSF2 NFKBIZ ENHO MYL6 SLC44A2 FUOM MTHFS H2AJ ACAA1 CCL4 CD14 YBX1 PAG1 SELENOK DYSF MNDA TMEM259 CLEC10A ATP1B3 LYZ CCDC88B PPP1R17 ATP5F1A GM2A ASGR1 PPP1CA CALHM6 ADA2 MTPN TIMP1 C3AR1 PGD LDHA CDA EIF3H DNAJB1 PPIA BZW2 NAP1L1 CST3 SELL TLE3 CCT8 BTK CD163 OSCAR PGK1 WDR1 BASP1 HMGA1 EREG ITGA5 VASP ZBED11 ZNF706 FAM162A SGK1 BIN1 DOK2 MYO9B CCL4L2 ITGAL RAP1B PHF19 IRF1 PTGES3 RGS2 CD47 OLA1 ADAM28 TREM1 PNPLA2 HBEGF CES1 CCND3 LAP3 ATP5MJ KLF10 ARPC3 CX3CR1 NFKBID AKR7A2 ARL6IP5 APLP2 PHB2 A1BG CKAP4 SP110 CCL3 ANXA6 TNFAIP3 HLA-DMB TRMT1 AIF1 FLT3 MAT2B MZT2A CCNI RBM3 CAMK1 CCL3L1 PEBP1 LY86 RGS19 GYPC SNAP23 TOMM22 HLA-DPA1 UBE2J1 MCL1 TUBB HAGH DMXL2 DSTN MT-ND4L UBALD2 HNRNPDL CD36 ZFP36L1 CPVL KLF4 SNX9 CSTB ACTG1 JPT1 BCKDHA MT-ND4 TSPAN14 FLOT1 ARL4C ATXN10 FAM110A VSIR C1QA ARPC2 LTA4H RRAS NRG1 HLA-DQA2 GSN BIRC3 SIRPA JARID2 SCAND1 ARRB1 SEC14L1 HSP90B1 VMP1 FCGR1A CPPED1 CYC1 CTSD ABI3 ADGRE2 UNC119 COMT MSRB1 LDHB RAB10 ALDH2 CD48 AHR TMEM134 ZNF703 C19orf38 PLP2 FGR ACTB CRTAP LRRC25 RHOC IL17RA LYN IFI27L2 CCT2 CD63 CUX1 SERPINB1 PPA1 TMEM109 MT1X RHOB PADI4 LST1 FCGR3A CIRBP ATP6V0A1 PLAAT3 ADK MDH2 TMPO CD1C YWHAZ F13A1 QPCT CMTM6 PER1 ANXA2 ZFAND5 RAB24 LYST RNASE6 TBC1D8 HLA-DMA S100A10 SERPINA1 BST1 RAN CD1D IVNS1ABP PTRHD1 CHCHD10 GPR137B DBI TTC7A MYL12A ASGR2 TNFSF10 PHB1 SYNGR2 PLD3 BLVRB SH2D1B GCH1 CAT PTPRE LILRA1 SEPTIN9 TOB1 PLAUR DDOST MT2A CTSA HMGB2 GBP5 NR4A1 RAB11FIP1 CALM2 MS4A6A UPP1 RABGAP1L CD53 HCLS1 LGMN SH3BP1 ABRACL SLC25A5 WASF2 ATP5F1C OAS1 EIF3E SNRPF IL3RA STX11 SOD1 GABARAPL2 ARHGAP26 CD1E HLA-DRB1 ERGIC1 VAMP8 DGKZ SH3BGRL CD68 LTB DNAJA1 EGR1 TGFBI PTPRC EVL SCGB3A1 SHISA5 HES4 THBS1 RHOG TMEM273 HMGN2 IL13RA1 FTH1 PPM1N CST7 PXN YIF1B OSTC CXCL2 MXD3 CD99 HSPD1 JUN GAPDH SMDT1 TSPO OSTF1 COX5A GBP2 MYD88 PID1 C11orf21 APOBR MXD1 TMEM205 PTPN6 PPIF HERPUD1 TNFRSF8 SUB1 TBC1D10C HNRNPA1 WARS1 PSTPIP1 COTL1 PPP1R14A TCF7L2 LRP1 IL18 TAGLN2 SH3BP5 BHLHE40 ANXA1 AP1M1 NOPCHAP1 ARL4A MS4A4A SLC25A3 BNIP3L PLXDC2 APEX1 H1-10 PTP4A3 CEACAM3 LMNA EEF2 SARAF LCP2 PIK3AP1 NDRG2 CNPPD1 CIITA S1PR4 UCP2 SLC38A1 EEF1A1 CCT5 GDI2 ACTR3 OAZ1 TBXAS1 S100A11 HINT1 RBX1 BID RHOA ACTN1 PRPF19 ARHGDIB CKB DEGS1 TADA3 ATG3 AGTRAP SLC2A6 ILF2 TPM3 CD93 MTSS1 PTGER4 HNMT CDK2AP2 PLD4 SLC11A1 MYO1F NCF4 CCNY IFITM2 EMB NCF1 ALOX5AP ANXA4 C12orf75 MGST1 H4C3 IGFBP7 BUD23 ITM2B SH2D3C CHST7 FABP5 CXCL16 RETN IER2 NAIP VPS29 FMNL1 HCK SLC7A7 MCEMP1 C5AR1 PHC2 TSTD1 IRS2 PTAFR AFF3 CKS1B YPEL3 FCGR2B FCER1G HNRNPC OXA1L EMILIN2 RABAC1 CSF1R SEPTIN6 SIDT2 CTSB NME2 TMEM91 ALDOA PRCP LPXN LYPD2 EEF1G CD74 MT-ND2 MYL12B IRF2 LAMTOR4 DUSP2 B2M CYTIP CYP27A1 LILRB1 ARPC4 GBP4 TESC EZR CALML4 JAML CYP1B1 HMGN1 CAP1 CTDNEP1 ARF5 NPM1 C9orf78 CARD19 TAGLN DECR1 NACA APOBEC3G SEC13 MARCKSL1 PSAP ICAM4 INSIG1 JUND CSTA IFITM3 CD300LF

Column: bloodcandisc-2-450-s005.xlsx-Myeloid_ADT-Unnamed_1
Caption: suggestive of the regulatory T-cell (Treg)–like features (Fig. 3A and B; Supplementary Fig. S3A–S3D; **Supplementary Table S4**)  Supplementary Table 4
Genes (26): ITGB2 CD38 CX3CR1 PECAM1 ITGA6 TFRC SIGLEC7 CD36 ENTPD1 HAVCR2 CD99 CD82 CD33 FAS CD44 ITGB7 CD2 LAMP1 IL3RA ITGB1 CD5 CD14 CD69 CD58 FCGR1A CCR5

Column: bloodcandisc-2-450-s005.xlsx-B_mRNA-Unnamed_1
Caption: suggestive of the regulatory T-cell (Treg)–like features (Fig. 3A and B; Supplementary Fig. S3A–S3D; **Supplementary Table S4**)  Supplementary Table 4
Genes (248): IFI44L HLA-DRB5 BACH2 PELI1 CD83 YPEL5 IL10RA CDKN1A HLA-DRB1 BTG1 PSMB10 CD99 TESC GRAMD1C CD86 YWHAH IQGAP1 LY9 PLEKHA2 POLR2L CFAP20 CD38 COTL1 LDHB CYB5A LAPTM5 IGLL5 EAF2 BST2 LAT2 CD9 PIK3IP1 PHF20 CALM1 STAT1 ITM2C CAP1 HLA-DQA1 JUND GSTK1 JCHAIN AHNAK COCH STK17B DDAH2 RAC2 ITGB7 ADGRE5 ACTB CAPG CD79B NICOL1 UBC CD27 PEA15 CORO1B VIM ARPC5L ACP5 CYB561A3 HCST SEC61B PLP2 HIGD2A PFN1 VOPP1 PPP1R18 SUB1 CD72 CUTA UBE2J1 TUBA1A CDCA7L TXN CALHM6 LAIR1 UBE2L6 CD24 STMN1 PPP1R15A EIF1B GAPDH SELENOM GRN RNASE6 EPSTI1 COL19A1 FCRLA MZB1 THEMIS2 KIAA0040 PSME1 MYC IFITM1 ARPC2 CCDC50 IFITM2 EIF1 PCBP1 CNPY3 CRIP2 TCL1A SELL CAPN2 LITAF HLA-A ANXA5 ID3 CSRNP1 EMP3 ANXA6 BLK FLNA SRGN JPT1 FOS MAT2B GPR183 HVCN1 ARPC1B BRK1 JUP TRIM22 PKM STX7 FKBP1A TSPAN3 HSPA8 ITGB1 KLF6 PARP1 MAPK1IP1L TNFRSF13B MX1 MYADM HLA-DQA2 LSP1 NEK6 ALOX5AP CTSH ISG15 S100A6 ARHGDIB TOR3A H2AC6 LTB CD82 CNTNAP2 ISG20 TSC22D3 SNX9 PLD4 TPI1 RGS2 TAF1D CA5B CDC42EP3 CD79A RAB31 VPREB3 PYCARD SHISA5 LYST CORO1A TRA2B DUSP2 AIM2 LY6E FCER2 ZYX HNRNPA2B1 TMSB10 SMIM14 CD1C SCIMP CD69 LMNA HLA-DOB LBH TMEM123 ACTG1 PRDX1 CPNE5 C12orf57 CD55 KLK1 IL4R TAGAP DUSP1 CYTIP LIMD2 LSM10 PLPP5 UCP2 CLIC1 XAF1 C1orf162 IRF7 RILPL2 CSK B2M TXNIP PSME2 TPM3 TSPAN13 TNFAIP8 PSMB9 CIB1 SEC11C SLC2A3 LGALS1 JUN CLEC2D KLF3 CXCR4 PLEK FCMR SELENOW SMARCB1 ANXA2 EZR TUBB MT-ATP8 ARL4A BANF1 LGALS9 S100A11 CRIP1 CHCHD10 S100A4 FOSB CD70 FXYD1 MGAT4A UBE2N BBC3 RNH1 POU2AF1 PRCP HSPB1 DYNLL1 IFI6 TNFRSF1B TKT NCF1 NIBAN3 S100A10 BCL2A1

Column: bloodcandisc-2-450-s005.xlsx-B_ADT-Unnamed_1
Caption: suggestive of the regulatory T-cell (Treg)–like features (Fig. 3A and B; Supplementary Fig. S3A–S3D; **Supplementary Table S4**)  Supplementary Table 4
Genes (26): CXCR3 SELL ITGB1 CCR5 CD86 LAMP1 CD52 CD99 B2M CD38 ENTPD1 CD69 CD24 FAS NT5E CD44 CD82 CD58 TFRC CD244 CD19 CD274 PECAM1 ITGB2 CR2 CD27

Column: bloodcandisc-2-450-s005.xlsx-NK_mRNA-Unnamed_1
Caption: suggestive of the regulatory T-cell (Treg)–like features (Fig. 3A and B; Supplementary Fig. S3A–S3D; **Supplementary Table S4**)  Supplementary Table 4
Genes (237): BACH2 FLNB SOCS1 ZBTB16 CNN2 HSP90AB1 SPINT2 INPP4B KLRC2 MPG SPON2 SIGLEC7 RUNX2 PMAIP1 CD3G LGALS9B PLP2 TPT1 BHLHE40 IL18R1 FLT3LG WHAMM CD3E FHL3 NCAM1 XCL1 EEF1A1 SLC25A39 LAT2 S100A6 TMIGD2 IGFBP7 SPTSSB TCF25 THEM4 ATP6V0C NFKBIZ EEF1G CST3 KLRB1 PYROXD2 HAPLN3 SYNGR1 CEBPD COL9A2 TNFRSF18 CMC1 COTL1 ACTG1 KLRC1 GLIPR2 BTF3 ITM2C PIM2 SSBP2 CX3CR1 ERGIC1 PLAC8 LTB BST2 IER3 TXK SYPL1 GATA3 MT-ND1 GZMK PIM3 RSL1D1 GNLY BEX4 ALOX5AP ARL4C FLOT1 GSN CD3D SEPTIN6 CD300A IL2RB PRF1 ICAM1 NOP53 HLA-DQA1 RHOC PDCD4 FES CCL5 HLA-DRB1 TCF7 KIR2DL4 BEX2 SOX4 SEC11A LDLRAP1 LILRB1 MYADM RAMP1 ARHGAP15 NCF1 CD27 IFNGR1 TMEM123 KDSR AREG LCK GSTM2 CMTM6 PPP1R15A CAPN12 HVCN1 PABPC1 S100A4 FOSB SATB1 FHL1 JUN CCR7 STK17A ATP8B4 TNFRSF4 HINT1 LEF1 TCIRG1 NSMCE1 XCL2 RIN3 CCL4L2 IFITM1 TMEM14C CD74 LST1 RELB FYN KLRC3 CHST2 CD44 LAIR2 EEF1B2 CAPG LTA4H LDHB C1orf162 IER2 A1BG IFITM3 SPINK2 NCOR2 JAK1 CD69 BTG1 DUSP2 NPM1 NME2 LIME1 FXYD7 NUCB2 CD55 IL18RAP MAP3K8 EIF3E AKR1C3 TIMP1 RACK1 MCUB NFKBIA TSC22D3 TSPAN4 CSRNP1 PTMS ICAM2 CD52 DENND2D GAB1 FXYD5 IFITM2 ANXA5 HLA-DPA1 FGR FOS CD160 SELPLG SELL HLA-DPB1 CD38 TMEM14B CD7 ZBTB38 CCND3 TNFAIP3 DUSP1 JAKMIP1 TNFRSF11A JUNB IL32 HLA-DRB5 LAG3 HAVCR2 ZMAT4 CARD16 IL7R GPR183 SH2D1B PPP2R5C HLA-DRA MYOM2 ZFP36 CLIC3 MAFF GZMH IL18 AGTRAP CLEC2D ISG15 FCER1G PDE6G LMNA PTGDS VIM KIR3DL1 MATK HLA-DQA2 SMDT1 LY6E CXXC5 EEF2 ARL4A HSH2D ZFP36L2 ITGAX CXCR3 LAIR1 LGALS3 KIR2DL1 CCL3 IGFBP4 TAGLN2 MAPRE2 CTNNBIP1

Column: bloodcandisc-2-450-s005.xlsx-NK_ADT-Unnamed_1
Caption: suggestive of the regulatory T-cell (Treg)–like features (Fig. 3A and B; Supplementary Fig. S3A–S3D; **Supplementary Table S4**)  Supplementary Table 4
Genes (13): SIGLEC7 CD33 ITGA6 NCAM1 PECAM1 CD27 CD7 SELL NCR1 IL7R CD38 CD2 CD44

Column: bloodcandisc-2-450-s005.xlsx-CD8T_mRNA-Unnamed_1
Caption: suggestive of the regulatory T-cell (Treg)–like features (Fig. 3A and B; Supplementary Fig. S3A–S3D; **Supplementary Table S4**)  Supplementary Table 4
Genes (480): SKAP1 SPON2 FBXW5 ZEB2 PIK3IP1 LRRFIP1 ABLIM1 ADGRG1 NR4A2 SARAF SLC2A3 FGR PXN CRIP2 LSP1 ARHGAP15 GAPDH ZBP1 FXYD7 TMIGD2 DOK2 DGKA ANXA2 CCDC107 RAB5IF UXT PFN1 TSEN54 PTMS CCR7 HSPB1 RGS1 SYNGR1 EEF1B2 GTF3C1 TPT1 MAL TRAPPC1 CTSH CAPN2 SELPLG RGCC CALR MYL6 GZMB ADGRE5 PRNP NACA CD52 GNAI2 RGS2 TBCB S100A6 MAF NHERF1 TRABD2A FCRL6 MSN CMC1 NPDC1 TPST2 PPP2R5C GUK1 ABI3 GNB2 JPT1 IMPDH2 NKG7 DUSP1 GPR65 RNF166 NUCB2 C1orf21 BTG1 PDCD4 PTP4A2 GATA3 CTSW CISD3 ITGB7 NOSIP MYL12B NINJ1 DBI PDE3B ID2 PASK RHOA RORA PSMB10 PLAAT3 CERK CARS1 PGAM1 SH2D2A LTK TBX21 RNF213 ALOX5AP CDK2AP2 CRIP1 EPHX2 ARPC3 TFDP2 CYBA SEPTIN7 EEF1G CD82 ZFP36 ACTN4 TCF7 ERN1 WIPF1 PLAAT4 NELL2 ZNF331 PHACTR2 EEF2 APOBEC3G LCP1 FXYD5 PSAP SERP1 DHRS7 ITGA4 PRDM1 S100B ARL4C VIM CD320 CD99 PSMB3 GSTK1 SERF2 PPP3CC H1-10 SH3YL1 RNF167 RALY ATP2B4 IKZF3 HLA-A CD3D IL6ST CCL5 MAP3K8 PPA1 IFNG MYO1G ARPC5 CD74 NFKBIZ RIC3 SMDT1 CHST12 GSTP1 AOAH TGFBR3 NR1D1 LGALS3 CAST RUNX3 IFITM1 BIN2 DSTN SUN2 PYCARD ZFP36L1 CAMK4 RAB18 JUN POMP RORC B2M SSBP4 FLT3LG SELENOK CALM1 ITGAL YPEL5 SLC4A10 SLAMF7 ITGB1 HPGD BTG2 EIF2S3 COX8A RHOC SERINC5 THEM4 MATK NDFIP1 FOXP1 WDR1 ITGB2 GNLY HLA-DRB5 TMSB4X BATF TMEM123 ELOB ZC3H12A PYHIN1 ADRB2 HLA-DQA2 RCAN3 IL7R HCST LMNA CX3CR1 DNAJC1 YPEL2 HLA-C FYN SPN TPM3 DNAJB1 OAZ1 LY6E HINT1 PATL2 AQP3 CLIC1 PAXX GZMM TTC39C PPP2R2B CD69 PPP1R18 S100A10 AHNAK HLA-DPA1 H1-2 ZFP36L2 TXK ARMH1 TXNIP MT-CO1 BEX3 PRKCH EML4 ZBTB16 ATF7IP2 PSMB8 COTL1 PTP4A1 BCL2 ARL4A ID3 ZBTB38 IQGAP1 CD247 PIM2 SLAMF1 SRGN RAC2 PPP1CA CLIC3 CST7 MYC IFNGR1 PRELID1 CEBPD FKBP11 CEMIP2 TYROBP FLNA LEF1 SPINT2 PRSS23 SF1 RASAL3 TENT5C ALKBH7 RGS10 CXCR4 EIF3H LST1 CCL4 RHOB IL10RA GPR183 MAML2 BHLHE40 EEF1A1 CXCR3 GZMH APMAP PDE4B RAB1B A1BG PPIB SCP2 TRADD APOBEC3C PLEK SRSF7 UBB ACTN1 CD244 GLIPR2 LTB HCLS1 BRK1 LDLRAP1 CEP78 NDUFB7 SLC7A5 JAZF1 SPOCK2 PRF1 TGFB1 MCUB CXCR6 ABHD17A PLP2 CD55 CD300A SLA2 BACH2 ARPC2 DDIT4 TLN1 SESN1 WDR83OS PPP1R15A CFL1 IDH2 OXNAD1 BSG CARD16 CD3G TMEM243 EIF3E HSP90AB1 RAC1 ME1 ASCL2 LRRN3 STK10 CD27 NDUFA6 SYNE2 CD8A LEPROTL1 CSRNP1 AKAP13 NDUFB10 PABPC1 CTSA ARPC5L GNG2 ANXA1 PSMA7 HOPX TOB1 FTH1 CLEC2B NT5E MGAT4A HLA-B DIAPH1 PRKCB VASP SYTL3 FOS KLRD1 FBL SYNE1 EIF3L RAP1B TSPAN15 H2AC19 S100A11 LILRB1 KLRG1 NFKBIA GZMK OPTN TGFBR2 PDIA3 H3-3A DPP4 JAML EMP3 PPP4C S100A4 TNFRSF25 CCR6 MIEN1 RSL1D1 RACK1 PER1 TNFRSF1B JUNB CD63 TXN SH3KBP1 MYO1F PSMB9 XBP1 KDSR SAMD3 GNG5 IER2 NCR3 GLRX LITAF AKNA ARRB2 SUB1 GYG1 MYH9 TNFAIP3 ZNF683 LAG3 ACTB H3-3B IL2RG ZAP70 SOCS3 PMAIP1 LGALS1 SATB1 CYRIB PRR13 AIF1 IFITM2 SELL HLA-DRA KLRB1 LDHB IFI27L2 ST13 KLRC3 CD79A EOMES EFHD2 GZMA TESPA1 PTPRC PCED1B TIGIT IL32 RASSF1 STOM YWHAQ ARL6IP5 SH3BGRL3 PDE4D DUSP2 CD40LG CD2 LPCAT1 CCL4L2 ANP32B CLEC11A UCP2 HLA-DPB1 LAIR2 HLA-DRB1 SASH3 CFLAR F2R FGFBP2 HLA-DQA1 NPM1 ANXA6 S1PR5 ADAM8 FXYD2 CAPG C12orf75 TNF FCGR3A CAP1 CTSC MBP MT-ND3 TTC38

Column: bloodcandisc-2-450-s005.xlsx-CD8T_ADT-Unnamed_1
Caption: suggestive of the regulatory T-cell (Treg)–like features (Fig. 3A and B; Supplementary Fig. S3A–S3D; **Supplementary Table S4**)  Supplementary Table 4
Genes (21): SELL ITGA6 CD69 CD244 CD28 CD99 CXCR3 CD27 ITGB7 CX3CR1 IL7R SIGLEC7 CD44 CCR6 CD82 CD5 CD7 CCR4 CCR5 PECAM1 NT5E
